Paper: PMC10063885
Source: Rummagene, which extracts columns of genes from supplementary tables. Genes are given as human symbols even where the study used another organism, and not in the table's order.

Column: Table5.xlsx-Sheet1-id; Table5.xlsx-Sheet1-Name
Caption: Click here for additional data file
Genes (122): A2M ACKR1 ACTA2 ACTG2 ADAMTS16 ADAMTS18 ADAMTS9 ADGRL4 ANGPTL5 AQP1 ARL5A ASPN ATXN10 BCAT1 BMP3 BNIP3 BNIP3L C3 C5orf24 CALCRL CCN2 CD163 CD93 CLMP COL1A2 COL3A1 CORIN CXCR4 CYBB CYYR1 DPY19L4 EDIL3 EDNRB EGLN3 EIF5AL1 ERO1A F13A1 FBLN2 FCGBP FHIP2A FLT1 FN1 FSTL1 GASK1B GBE1 GLI1 GPC6 GPR183 GUCY1A2 GULP1 HERC6 HILPDA HK2 IFI44L IFI6 IL1RN IL33 ING2 INSIG2 LAMB1 LEPR LHFPL2 LMAN1 LPP LTBP1 LUM LYPLA1 LYVE1 MAMDC2 MPEG1 MPZL2 MRC1 MS4A6A MS4A7 MSR1 NGLY1 NPNT NPR3 NR4A2 OAS2 OAS3 OGN OMD PAPSS2 PDGFC PDK1 PECAM1 PI15 PIGK PLOD2 PLS3 PPP1CB PTPRC PWWP3B RAD21 RGS1 RNF138 RYK SBSPON SCAMP1 SCD SCN7A SELE SFRP1 SLC38A2 SLCO2B1 SMOC2 SRGN STAB1 TFRC TIE1 TMED7 TMEM106B TMEM64 TMX1 TSPAN5 TWSG1 VCAM1 VCAN VEGFA VWF ZNF460

Column: Table6.xlsx-Sheet1-id
Caption: Click here for additional data file
Genes (323): ABL2 ACHE ADAMTS15 ADAMTSL4 AGT ANK1 APOL4 AQP3 AQP7 ARC AREG ARID5A ARL4D ARSI ASPHD1 ATOSB B3GAT3 BAALC BAG3 BAIAP2 BAK1 BATF2 BCL3 BCL9L BMF BNIP5 BRCA2 C11orf68 C11orf71 C1QTNF4 C2orf66 C6orf132 C6orf141 CA13 CALCA CALCB CCDC71L CCL2 CCL26 CCNA1 CD7 CDC7 CDK20 CDKN1A CDKN2D CH25H CHAMP1 CHGB CHI3L1 CHLSN CLCF1 CLDND2 COX6B2 CPT2 CREB5 CRYAB CRYBA2 CRYGN CSDC2 CSRP2 CTXN1 CXCL2 CXCL3 CXCL9 DAGLA DBNDD2 DLX4 DNAJA4 DNAJB5 DNAJC27 DRAP1 DSP DUSP8 EDF1 EFNA1 EFR3B EGR4 EHD1 ELOVL7 EPHA2 ETNPPL ETV7 FAM131B FAM222A FAM43A FBLL1 FBXL14 FCMR FCRLB FGF5 FNDC4 FOSL1 FSCN1 FSTL3 FTH1 FZD10 G0S2 GAD1 GADD45B GAP43 GATD3 GDF15 GJA3 GJB2 GLTPD2 GPR3 GPX1 GRAMD4 H1-0 H1-10 H1-2 H2AC6 H2AC8 H2AJ H2AX H2BC12 H2BC18 H2BC21 H2BC5 H2BC8 H3C10 H4C5 H4C8 HAP1 HCFC1R1 HES4 HES6 HES7 HEXIM1 HLA-DQA1 HMGA1 HOXA3 HSPA1A HSPA1B HSPA2 HSPA4L HSPA6 HSPB1 HSPB8 ICAM1 ICAM5 IER2 IER5 IER5L IFI27L2 IGDCC3 IGFBP6 IGSF9B IKZF4 IL10 IL11 IL20 IL24 INAFM1 IQCJ-SCHIP1 IQCN IRF7 IRF8 IRX4 ISG20 ISLR2 ITPKC JUNB KIAA0040 KIF1A KLF2 KLF5 KLHL21 KLHL25 KRT17 LAMC2 LEKR1 LENG9 LETM2 LMTK1 LRCH4 LRG1 LRIF1 LTB4R LY6K LZTS1 MAFF MAK MDK MEPCE MIDEAS MIDN MKNK2 MSX1 MT1A MT1E MTHFR MXD1 MZT2A NAP1L2 NCEH1 NCR3LG1 NDUFB7 NECTIN1 NFATC2 NGEF NGFR NHERF1 NIPAL1 NIPAL4 NKAPL NPIPA1 NPPC NRIP3 NUDT16 NUMBL OCEL1 ODAD2 ONECUT2 OSGIN1 PALM3 PAX6 PCSK1 PDE4A PGBD4 PHF24 PHLDA2 PHYHIP PIM3 PIP4P1 PLEC PLEKHG6 PLIN4 POLR2A POLR2J POLR2L PPDPF PRCD PRND PROB1 PRRX2 PTPN1 RAB11FIP4 RASSF5 RBP4 REX1BD RHOB RIMS4 RIN1 RND1 RNF122 ROM1 RPL28 RPL35 RPS11 RPS2 RPS26 RRAD SACK1G SACK1H SCN3B SDC4 SDR16C5 SECTM1 SEMA4B SEPHS2 SERPINA3 SERPINB1 SERPINB9 SGMS2 SH2D5 SLC16A14 SLC16A6 SLC50A1 SLC71A1 SMIM29 SNAI1 SNCG SNN SOCS1 SOCS3 SOX15 SPOCD1 SPOCK2 SPRED3 SRRM3 STEAP4 STING1 STX11 SYCE1L SYT4 TAC1 TCF7 TCHH TEX14 TFAP2C TFCP2L1 TMEM88 TMPRSS4 TMSB10 TNFRSF10D TNFRSF12A TNFRSF8 TNFSF14 TP53INP2 TRH TRIM69 TUBB2A TUBB2B TUBB3 UBXN10 ULBP1 ULBP2 USP2 VAMP1 VAMP2 VGF VWA5A WNT9A XIRP1 YPEL4 ZBTB42 ZBTB7B ZBTB9 ZC3H12A ZC3HAV1 ZNF274 ZNF844

Column: Table6.xlsx-Sheet1-Name
Caption: Click here for additional data file
Genes (329): ABL2 ACHE ADAMTS15 ADAMTSL4 AGT ANK1 APOL4 AQP3 AQP7 ARC AREG ARID5A ARL4D ARSI ASPHD1 ATOSB B3GAT3 BAALC BAG3 BAIAP2 BAK1 BATF2 BCL3 BCL9L BMF BNIP5 BRCA2 C11orf68 C11orf71 C1QTNF4 C2orf66 C6orf132 C6orf141 CA13 CALCA CALCB CCDC71L CCL2 CCL26 CCNA1 CD7 CDC7 CDK20 CDKN1A CDKN2D CH25H CHAMP1 CHGB CHI3L1 CHLSN CLCF1 CLDND2 COX6B2 CPT2 CREB5 CRYAB CRYBA2 CRYGN CSDC2 CSRP2 CTXN1 CXCL2 CXCL3 CXCL9 DAGLA DBNDD2 DLX4 DNAJA4 DNAJB5 DNAJC27 DRAP1 DSP DUSP8 EDF1 EFNA1 EFR3B EGR4 EHD1 ELOVL7 EPHA2 ETNPPL ETV7 FAM131B FAM222A FAM43A FBLL1 FBXL14 FCMR FCRLB FGF5 FNDC4 FOSL1 FSCN1 FSTL3 FTH1 FZD10 G0S2 GAD1 GADD45B GAP43 GATD3 GDF15 GJA3 GJB2 GLTPD2 GPR3 GPX1 GRAMD4 H1-0 H1-10 H1-2 H2AC6 H2AC8 H2AJ H2AX H2BC12 H2BC18 H2BC21 H2BC5 H2BC8 H3C10 H4C5 H4C8 HAP1 HCFC1R1 HES4 HES6 HES7 HEXIM1 HLA-DQA1 HMGA1 HOXA3 HSPA1A HSPA1B HSPA2 HSPA4L HSPA6 HSPB1 HSPB8 ICAM1 ICAM5 IER2 IER5 IER5L IFI27L2 IGDCC3 IGFBP6 IGSF9B IKZF4 IL10 IL11 IL20 IL24 INAFM1 IQCJ-SCHIP1 IQCN IRF7 IRF8 IRX4 ISG20 ISLR2 ITPKC JUNB KIAA0040 KIF1A KLF2 KLF5 KLHL21 KLHL25 KRT17 LAMC2 LEKR1 LENG9 LETM2 LMTK1 LRCH4 LRG1 LRIF1 LTB4R LY6K LZTS1 MAFF MAK MDK MEPCE MIDEAS MIDN MKNK2 MSX1 MT-CO3 MT-ND1 MT-ND2 MT-ND3 MT-ND5 MT1A MT1E MTHFR MXD1 MZT2A NAP1L2 NCEH1 NCR3LG1 NDUFB7 NECTIN1 NFATC2 NGEF NGFR NHERF1 NIPAL1 NIPAL4 NKAPL NPIPA1 NPPC NRIP3 NUDT16 NUMBL OCEL1 ODAD2 ONECUT2 OSGIN1 PAK6 PALM3 PAX6 PCSK1 PDE4A PGBD4 PHF24 PHLDA2 PHYHIP PIM3 PIP4P1 PLEC PLEKHG6 PLIN4 POLR2A POLR2J POLR2L PPDPF PRCD PRND PROB1 PRRX2 PTPN1 RAB11FIP4 RASSF5 RBP4 REX1BD RHOB RIMS4 RIN1 RND1 RNF122 ROM1 RPL28 RPL35 RPS11 RPS2 RPS26 RRAD SACK1G SACK1H SCN3B SDC4 SDR16C5 SECTM1 SEMA4B SEPHS2 SERPINA3 SERPINB1 SERPINB9 SGMS2 SH2D5 SLC16A14 SLC16A6 SLC50A1 SLC71A1 SMIM29 SNAI1 SNCG SNN SOCS1 SOCS3 SOX15 SPOCD1 SPOCK2 SPRED3 SRRM3 STEAP4 STING1 STX11 SYCE1L SYT4 TAC1 TCF7 TCHH TEX14 TFAP2C TFCP2L1 TMEM88 TMPRSS4 TMSB10 TNFRSF10D TNFRSF12A TNFRSF8 TNFSF14 TP53INP2 TRH TRIM69 TUBB2A TUBB2B TUBB3 UBXN10 ULBP1 ULBP2 USP2 VAMP1 VAMP2 VGF VWA5A WNT9A XIRP1 YPEL4 ZBTB42 ZBTB7B ZBTB9 ZC3H12A ZC3HAV1 ZNF274 ZNF844
